Paper: PMC8187086
Gene lists read by software from the paper's tables and supplementary files (Rummagene). Names were converted to human gene symbols, whatever the organism studied; row order is not kept.

Column: ott-14-3611.nxml--Name
Caption: the top 20 hub genes (Figure 5D), which were all up-regulated in tamoxifen-resistant patients (**Table 1**)  Top 20 Genes in PPI Network Ranked by Degree Method and Foldchange in DEGsAURKAUBE2CCCNA2CDK1KIF11RRM2TOP2ABUB1BCCNB2MELKBIRC5NUSAP1CDC20KIF20AKIF4AMAD2L1AURKBDLGAP5RACGAP1KIF23
Genes (20): UBE2C CDK1 AURKA MAD2L1 BIRC5 RACGAP1 CCNB2 BUB1B NUSAP1 KIF20A KIF11 RRM2 CCNA2 TOP2A DLGAP5 MELK KIF23 AURKB CDC20 KIF4A
